Paper: PMC5386423
Gene lists read by software from the paper's tables and supplementary files (Rummagene). Names were converted to human gene symbols, whatever the organism studied; row order is not kept.

Column: ejhg2016203a.nxml--Unnamed_0
Caption: and PSG5 and two loci that were associated with ovarian cancer (CYP2A7 and OR2A1; **Table 1**)  Validation results from predicted deletions at gene loci for breast cancer risk, ovarian cancer risk and test CNVsGene locusBreast cancer riskFGFR1OP2TM7SF3CALCRLTFPIGTF2H2CPSF1SLCO1B1ALX1GRIN1ZNF385BABRNAALADL2PSG5RER1Ovarian cancer riskCYP2A7PTPRDDACH1UGT2A1C9orf140RAB43UAP1L1PTPRKAPRTPRKG1OR2A1Test CNVsdEPHA3CNTNAP3BNAIPELP4
Genes (28): ABR, ALX1, APRT, CALCRL, CNTNAP3B, CPSF1, CYP2A7, DACH1, ELP4, EPHA3, FGFR1OP2, GRIN1, GTF2H2, NAALADL2, NAIP, OR2A1, PRKG1, PSG5, PTPRD, PTPRK, RAB43, RER1, SAPCD2, SLCO1B1, TFPI, TM7SF3, UGT2A1, ZNF385B

Column: ejhg2016203x1.docx-6-Gene_s_a
Caption: Click here for additional data file
Genes (51): ABR, ADAMTS2, AK5, ALX1, APBA2, ARRDC5, CACNA1B, CALCRL, CBLB, COL11A1, CPSF1, CYFIP1, DR1, ENTPD2, ENTREP2, FAM53B, FGFR1OP2, FUT7, GRIN1, GRM5, GTF2H2, GTF2H2C, L1CAM, LRRC26, NAALADL2, NIPA1, NIPA2, NPDC1, NTNG2, PABPC4L, PLIN3, PRPF8, PSG5, PYCR3, QTGAL, RASA3, RER1, RILP, SLCO1B1, SPDYE2, TBC1D22A, TBC1D3, TBC1D3F, TFPI, THSD4, TIGD5, TM7SF3, TPK1, TUBGCP5, UHRF1, ZNF385B

Column: ejhg2016203x1.docx-7-Gene
Caption: Click here for additional data file
Genes (69): ABCA2, ABCA3, APBA2, APRT, BRINP3, CABP7, CALML6, CBFA2T3, CDC5L, CDT1, CFAP92, CHRFAM7A, CLIC3, CNOT2, CNTNAP3, CSMD3, CTAGE4, CYP2A7, DACH1, DEAF1, DNAL1, EFCC1, ELFN1, ENTPD2, ENTREP2, FUT7, GALNS, GNAO1, GP9, GPR17, GSTT2, ISY1, KCNMB4, KCP, L1CAM, LCN12, LCNL1, LIMS2, LRTM2, MSH4, MTG1, MYO7B, NDUFS1, NEGR1, NPDC1, NRG3, OR2A1, OR2A42, OR2A7, PABPC4L, PAOX, PAXX, PICALM, PRKG1, PTGDS, PTPRD, PTPRK, PTPRT, RAB43, SAPCD2, SPATA31A1, TANGO2, TMEM52, TRAPPC2L, UAP1L1, UCK1, UGT2A1, ZDHHC21, ZMAT5
